Paper: PMC9006883
Gene lists read by software from the paper's tables and supplementary files (Rummagene). Names were converted to human gene symbols, whatever the organism studied; row order is not kept.

Column: DataSheet_1.xlsx-Figure_1B-Gene
Caption: have identified a list of prominent targets in HCC-Gao/-Jiang cohorts and the HCC-Caruso study (**Supplementary Tables 1, 2**)  Click here for additional data file
Genes (382): AAK1, ABL1, ABL2, ACTR2, ACVRL1, ADCK1, ADCK5, ADK, AGK, AK1, AK2, AK3, AK4, AKT1, AKT2, ALPK2, ARAF, ATM, ATR, AURKA, AXL, BCKDK, BCR, BMP2K, BRAF, BRD2, BRD3, BRD4, BTK, BUB1B, CALM1, CALM3, CAMK1, CAMK1D, CAMK2B, CAMK2D, CAMK2G, CAMK4, CAMKK2, CASK, CDC42BPA, CDC42BPB, CDC42BPG, CDK1, CDK11B, CDK12, CDK13, CDK14, CDK17, CDK18, CDK2, CDK4, CDK5, CDK6, CDK7, CDK9, CHEK1, CHEK2, CHKA, CHKB, CHUK, CKB, CKMT1A, CMPK1, CMPK2, COQ8A, COQ8B, CSF1R, CSK, CSNK1A1, CSNK1D, CSNK1G1, CSNK1G2, CSNK1G3, CSNK2A1, CSNK2A2, CSNK2B, DAPK1, DAPK2, DAPK3, DCAKD, DCK, DCLK1, DGKA, DGKE, DGKQ, DGKZ, DGUOK, DOLK, DTYMK, DYRK1A, EEF2K, EGFR, EIF2AK2, EIF2AK4, EPHA1, EPHA2, EPHB2, EPHB4, ERBB2, ERBB3, ETNK1, ETNK2, FASTKD1, FASTKD2, FASTKD5, FCSK, FER, FES, FGFR2, FGFR4, FGGY, FN3K, FN3KRP, FRK, GAK, GALK1, GALK2, GCK, GK, GK2, GLYCTK, GNE, GRK2, GRK5, GRK6, GSK3A, GSK3B, GUK1, HCK, HIPK4, HK1, HK2, HK3, HKDC1, IKBKB, ILK, INSR, IP6K1, IRAK1, IRAK4, ITPK1, ITPKC, JAK1, JAK2, KALRN, LCK, LIMK2, LMTK2, LRRK2, LYN, MADD, MAGI1, MAGI3, MAP2K1, MAP2K2, MAP2K3, MAP2K4, MAP2K5, MAP2K6, MAP2K7, MAP3K11, MAP3K2, MAP3K4, MAP3K5, MAP3K7, MAP4K1, MAP4K2, MAP4K3, MAP4K4, MAP4K5, MAPK1, MAPK13, MAPK14, MAPK3, MAPK7, MAPK8, MAPK9, MAPKAPK2, MAPKAPK3, MARK2, MARK3, MAST3, MAST4, MERTK, MET, MINK1, MKNK1, MLKL, MNAT1, MST1, MTOR, MVK, MYLK, NADK, NAGK, NAXD, NDRG1, NEK3, NEK6, NEK7, NEK9, NME1, NME2, NME3, NME6, NPR1, NRBP1, NRBP2, NUMBL, OBSCN, OXSR1, PAK1, PAK2, PAK4, PANK1, PANK2, PANK3, PANK4, PBK, PDGFRA, PDGFRB, PDK1, PDK2, PDK3, PDK4, PDPK1, PDXK, PEAK1, PFKFB1, PFKFB2, PFKFB3, PFKL, PFKM, PFKP, PGK1, PHKA1, PHKA2, PHKB, PHKG2, PI4K2A, PI4K2B, PI4KA, PI4KB, PIK3AP1, PIK3C2A, PIK3C2B, PIK3C3, PIK3CA, PIK3CB, PIK3CD, PIK3CG, PIK3R1, PIK3R2, PIK3R4, PIKFYVE, PIP4K2A, PIP4K2B, PIP4K2C, PIP5K1A, PIP5K1C, PKLR, PKN1, PKN2, PLK1, PMVK, PNKP, PPIP5K2, PRKAA1, PRKAA2, PRKAB1, PRKAB2, PRKACA, PRKACB, PRKACG, PRKAG1, PRKAG2, PRKAR1A, PRKAR1B, PRKAR2A, PRKAR2B, PRKCA, PRKCB, PRKCD, PRKCE, PRKCI, PRKCZ, PRKD2, PRKD3, PRKDC, PRKG1, PRKRA, PRP4K, PRPF4, PTK2, PTK2B, PTK7, PXK, RAF1, RBKS, RFK, RIOK1, RIOK2, RIOK3, RIPK1, RIPK2, RIPK3, RNASEL, ROCK1, ROCK2, RPS6KA1, RPS6KA3, RPS6KA4, RPS6KA5, RPS6KB1, RPS6KB2, RPS6KC1, SCYL1, SCYL2, SCYL3, SGK2, SGK3, SHPK, SIK2, SIK3, SLC67A1, SLK, SMG1, SPHK2, SRC, SRM, SRPK1, SRPK2, STK10, STK11, STK16, STK24, STK25, STK3, STK38, STK38L, STK39, STK4, STRADA, SYK, TAF1, TAOK1, TAOK2, TAOK3, TBCK, TBK1, TGFBR2, TK1, TK2, TKFC, TLK1, TNIK, TP53RK, TPK1, TRIM24, TRIM28, TRIM33, TRIO, TRRAP, TTN, TWF1, TWF2, TYK2, UCK1, UCK2, UCKL1, ULK3, VRK1, VRK2, VRK3, WEE1, WNK1, WNK2, WNK3, XYLB, YES1, ZAP70

Column: DataSheet_1.xlsx-Figure_2-Gene
Caption: have identified a list of prominent targets in HCC-Gao/-Jiang cohorts and the HCC-Caruso study (**Supplementary Tables 1, 2**)  Click here for additional data file
Genes (1113): A2M, ABAT, ABCA1, ABCB1, ABCB11, ABCB4, ABCC1, ABCC2, ABCC3, ABCC4, ABCC6, ABCC9, ABHD6, ABL1, ACACA, ACACB, ACADM, ACADSB, ACAT1, ACE, ACLY, ACO1, ACP5, ACTB, ACTC1, ACTG1, ACTL6A, ACTR2, ADA, ADAM10, ADAM17, ADH1A, ADH1B, ADH1C, ADH4, ADH5, ADI1, ADIPOQ, ADK, ADSS2, AGT, AHCY, AHR, AIFM1, AIP, AKR1A1, AKR1B1, AKR1C1, AKR1C2, AKR1C3, AKR1D1, AKT1, AKT1S1, AKT2, ALAD, ALB, ALCAM, ALDH1A2, ALDH2, ALDH3A1, ALDH5A1, ALOX5, ALOX5AP, ALPL, ANO1, ANPEP, ANXA1, ANXA3, ANXA5, AOC3, AOX1, APC, APCS, APEH, APEX1, APH1A, APOA1, APOA2, APOB, APOC3, APOD, APOE, APOH, APP, APRT, AQP1, AQP9, ARAF, ARF6, ARG1, ARID1A, ARNT, ARSB, ASGR1, ASNS, ATAD2, ATF2, ATIC, ATM, ATP1A1, ATP1B1, ATP1B3, ATP2A2, ATP2C1, ATP5F1D, ATP6V1A, ATP7B, ATRX, B2M, BAD, BAX, BAZ2A, BCAT2, BCHE, BCL2L1, BCR, BHMT, BHMT2, BIRC2, BLVRA, BLVRB, BMP2K, BPTF, BRAF, BRD2, BRD3, BRD4, BRPF1, BSG, C1QA, C1QB, C1R, C1S, C3, C5, C6, C7, C8G, CA1, CA14, CA2, CA3, CA5A, CACNA2D1, CALR, CAMK1D, CAMK2B, CAMK2D, CAMK2G, CAMKK2, CANX, CAPN2, CARM1, CASP1, CASP10, CASP3, CASP4, CASP6, CASP7, CASP8, CASP9, CAV1, CBL, CBR1, CBS, CBX4, CD14, CD163, CD276, CD36, CD38, CD4, CD40, CD44, CD47, CD59, CD63, CD74, CD82, CD9, CDA, CDC42, CDC42BPA, CDH1, CDH2, CDH5, CDK13, CDK18, CDK2, CDK4, CDK5, CDK6, CDK7, CDK9, CDKN1B, CDKN2C, CEACAM1, CEBPA, CES1, CETP, CFB, CFD, CFI, CHD1, CHI3L1, CHKA, CHUK, CIC, CLCN3, CLCN7, CLIP2, CLU, COIL, COL15A1, COL18A1, COL1A2, COL3A1, COL4A1, COL4A2, COL5A2, COL6A1, COL6A2, COL6A3, COL6A6, COMT, COX7C, CP, CPB2, CPD, CPM, CPN1, CPS1, CPSF2, CPT1A, CPT2, CRAT, CRBN, CREBBP, CROT, CRP, CRTC2, CSK, CSNK1A1, CSNK1D, CSNK1G3, CSNK2A2, CSPG4, CSRP2, CST3, CTH, CTNNB1, CTSA, CTSB, CTSC, CTSD, CTSF, CTSG, CTSH, CTSL, CTSS, CTSZ, CUL4A, CYP1A2, CYP20A1, CYP27A1, CYP2A6, CYP2B6, CYP2C18, CYP2C19, CYP2C8, CYP2C9, CYP2D6, CYP2E1, CYP2J2, CYP3A4, CYP3A5, CYP3A7, CYP4F2, CYP51A1, CYP7B1, DAPK1, DAPK3, DBI, DCK, DCN, DCPS, DDAH1, DDC, DEGS1, DEPTOR, DES, DGAT1, DGAT2, DHFR, DHODH, DHPS, DIABLO, DIO1, DKC1, DMD, DNAJB1, DNMT1, DNPEP, DPP4, DPP7, DPP9, DPYD, DPYS, DPYSL2, DPYSL3, DR1, DSP, DTYMK, DYRK1A, ECE1, ECE2, EED, EEF2, EEF2K, EGFL7, EGFR, EGLN1, EIF2AK2, EIF4EBP1, EIF4EBP2, EIF4G1, ELANE, EML4, ENG, ENO2, ENOSF1, ENPEP, ENTPD1, EPHB4, EPHX1, EPHX2, ERAP1, ERAP2, ERBB2, ERBB3, ERCC1, ERCC4, ESRRB, EZR, F10, F11, F12, F2, F5, F7, F9, FAAH, FABP1, FABP3, FABP4, FABP5, FADD, FAS, FASN, FBP1, FBP2, FCER1G, FCGR2A, FCGR2B, FCGR3A, FDFT1, FDPS, FECH, FEN1, FES, FGA, FGB, FGFR4, FGG, FH, FHIT, FIP1L1, FKBP1A, FKBP4, FLCN, FN1, FNTA, FNTB, FOLH1, FOXO1, FPGS, FRK, FURIN, FUS, FXN, FZD8, G6PD, GAA, GABPA, GAK, GALC, GALK2, GALNS, GAPDH, GART, GBA1, GC, GCK, GCLC, GCLM, GDA, GFER, GGCX, GGH, GGPS1, GGT1, GLA, GLO1, GLS, GNA11, GNAQ, GNAS, GNG7, GNMT, GPD2, GPI, GPNMB, GPT, GPX1, GRB14, GRB2, GRK5, GRK6, GSK3A, GSK3B, GSR, GSTA1, GSTM1, GSTO1, GSTP1, GSTT1, GTF2B, GUCY1B1, GZMA, H2AX, HBB, HCK, HDAC10, HDAC2, HDAC3, HDAC4, HDAC6, HDGF, HEBP1, HERC2, HEXB, HK1, HLA-A, HLA-B, HLA-C, HLA-DQA1, HLA-DRA, HLA-DRB1, HLA-DRB4, HLA-DRB5, HMBS, HMGB1, HMGCR, HMGCS1, HMMR, HMOX1, HMOX2, HNF1A, HNF4A, HNMT, HP, HPD, HPGD, HPN, HPRT1, HRAS, HSD11B1, HSF1, HSP90AB1, HSP90B1, HSPA1A, HSPA4, HSPA5, HSPA9, HSPB1, HSPD1, HSPG2, HTRA1, HTT, HVCN1, ICAM1, IDE, IDH1, IDH2, IDI1, IFIT2, IGFBP5, IKBKB, IL18, IL6ST, ILF3, ILK, IMPA1, IMPDH2, INHBE, INPP1, INPP5A, INPP5D, INPPL1, INSR, IPO11, IPO13, IPO4, IPO7, IPO8, IPO9, IRAK1, IRAK4, IRF3, IRS1, IRS2, ISG15, ITGA1, ITGA2, ITGA2B, ITGA3, ITGA5, ITGAL, ITGAM, ITGAV, ITGAX, ITGB1, ITGB2, ITGB3, ITGB5, ITPR1, ITPR2, ITPR3, JAK1, JMJD6, KAT8, KDM1A, KDM2A, KDM5C, KEAP1, KLKB1, KMO, KRAS, KRT10, KRT17, KRT18, KRT19, KRT6A, KYAT1, LAMA2, LAMA3, LAMA4, LAMA5, LAMB1, LAMB2, LAMP1, LAP3, LDHA, LEPR, LGMN, LIG1, LIPA, LIPC, LNPEP, LSS, LTA4H, LTF, LUM, LYN, M6PR, MAOA, MAOB, MAP2, MAP2K1, MAP2K3, MAP2K4, MAP2K6, MAP2K7, MAP3K2, MAP3K20, MAP3K5, MAP3K7, MAP4K3, MAP4K4, MAP4K5, MAPK1, MAPK14, MAPK3, MAPK9, MAPKAP1, MAPKAPK2, MAPKAPK3, MARCKSL1, MARK2, MARK3, MAST3, MAT1A, MAZ, MBL2, MCL1, MDH2, MERTK, MET, METAP1, METAP2, MFGE8, MGLL, MGMT, MIF, MINK1, MKI67, MLH1, MLKL, MLST8, MLYCD, MME, MMP14, MMP15, MMP8, MMP9, MMUT, MPI, MPO, MPST, MSH2, MSH3, MSH6, MSR1, MST1, MT-CO1, MT-ND1, MT-ND2, MT-ND3, MT-ND4, MT-ND5, MT-ND6, MT2A, MTAP, MTHFR, MTOR, MTR, MTRR, MTTP, MVK, MYD88, MYL3, MYLK, MYO9B, NAAA, NAE1, NAGLU, NAGS, NAMPT, NAPEPLD, NAPRT, NAT1, NAT2, NBN, NCF1, NCF2, NCSTN, NDUFA10, NDUFA11, NDUFA12, NDUFA13, NDUFA2, NDUFA3, NDUFA5, NDUFA6, NDUFA7, NDUFA8, NDUFA9, NDUFAB1, NDUFAF1, NDUFAF2, NDUFAF3, NDUFAF4, NDUFB1, NDUFB10, NDUFB11, NDUFB3, NDUFB4, NDUFB5, NDUFB6, NDUFB7, NDUFB8, NDUFB9, NDUFC2, NDUFS1, NDUFS2, NDUFS3, NDUFS4, NDUFS5, NDUFS6, NDUFS7, NDUFS8, NDUFV1, NDUFV2, NDUFV3, NEK7, NF1, NF2, NFKB1, NFKB2, NGFR, NME1, NME2, NNMT, NOS3, NOTCH2, NPEPL1, NPEPPS, NPM1, NQO2, NR3C1, NRP1, NT5C2, NT5E, NUCB1, NUCLEOLIN, OCLN, OGA, OPLAH, OXSR1, P4HB, PAH, PAK1, PAK2, PAK4, PAPOLA, PARP1, PARP2, PC, PCBD1, PCNA, PCSK6, PCSK9, PDCD4, PDE2A, PDE3B, PDE6D, PDE8A, PDGFRB, PDHA1, PDHB, PDHX, PDK1, PDK2, PDK3, PDK4, PDPK1, PEBP1, PECAM1, PEMT, PGD, PGGT1B, PGP, PGRMC1, PHB2, PHKG2, PI4K2A, PI4K2B, PI4KA, PIK3C2A, PIK3C2B, PIK3C3, PIK3CA, PIK3CB, PIK3R4, PKM, PKN1, PKN2, PLA2G4A, PLCG2, PLD1, PLD2, PLG, PLIN3, PLK1, PLTP, PML, PMVK, PNP, POLB, POLD1, POLG, POSTN, PPA1, PPAT, PPIA, PPIB, PPID, PPME1, PPP1R1A, PPP3CA, PPP3CB, PPT1, PRCP, PREP, PRF1, PRKAA1, PRKAA2, PRKAB1, PRKAB2, PRKACA, PRKACB, PRKACG, PRKAR2B, PRKCA, PRKCB, PRKCD, PRKCE, PRKCI, PRKCZ, PRKD2, PRKDC, PRKG1, PRMT1, PRMT3, PRMT5, PROC, PROCR, PROS1, PRTN3, PSEN1, PSMA1, PSMA2, PSMA3, PSMA4, PSMA6, PSMA7, PSMB10, PSMB2, PSMB3, PSMB5, PSMB6, PSMB7, PSMB8, PSMB9, PSMD10, PSMD14, PSMD7, PSMD9, PSME2, PSME3, PSME4, PSMF1, PTEN, PTGDS, PTGES3, PTGIS, PTK2, PTK2B, PTMA, PTP4A1, PTPN1, PTPN11, PTPN6, PTPRC, PTPRF, PTPRG, PTPRM, PXN, PYGB, PYGL, QPRT, RAB27A, RAB5A, RAC1, RAD21, RAD50, RALA, RALBP1, RAPGEF4, RB1, RBBP9, RBL2, RBP4, RBX1, RECQL, RICTOR, RIPK1, RIPK2, RNASEH2A, RNPEP, ROCK2, RPS6KA1, RPS6KA3, RPS6KA4, RPS6KB1, RPS6KB2, RPTOR, RRM1, RRM2, RRM2B, RTN4, RXRA, RXRB, S100A10, S100A12, S100A8, SAA1, SCD, SDC1, SDC2, SDF4, SDHB, SDS, SENP8, SERPINA1, SERPINA3, SERPINA5, SERPINA6, SERPINC1, SERPIND1, SERPINF1, SERPING1, SERPINH1, SETD7, SGK2, SGK3, SGPL1, SIGMAR1, SIK2, SIK3, SIRT1, SIRT2, SIRT3, SIRT5, SLC10A1, SLC12A2, SLC12A4, SLC12A7, SLC15A1, SLC15A4, SLC16A1, SLC16A7, SLC19A3, SLC1A1, SLC1A5, SLC22A1, SLC22A3, SLC23A1, SLC25A1, SLC25A20, SLC25A4, SLC25A5, SLC25A6, SLC27A1, SLC29A1, SLC2A1, SLC2A2, SLC2A3, SLC38A3, SLC38A4, SLC3A2, SLC44A1, SLC47A1, SLC6A1, SLC6A12, SLCO1B1, SLCO1B3, SLCO2B1, SLK, SMAD2, SMAD3, SMAD4, SMARCA4, SMARCB1, SMPD4, SMTN, SMYD2, SNCA, SNW1, SOAT1, SOD1, SOD2, SOS1, SP3, SPARC, SPHK2, SPR, SPTLC2, SPTLC3, SQLE, SRC, SRD5A1, SRD5A2, SRI, SRPK1, SRPK2, STAB2, STAG2, STAT1, STAT2, STAT3, STAT5B, STAT6, STIM2, STING1, STK10, STK16, STK24, STK3, STK38, STK38L, STK4, STMN1, STS, SULT1A2, SULT2A1, SYK, TAF1, TAGLN, TAOK3, TAP2, TAT, TBK1, TBP, TBXAS1, TDO2, TEAD1, TEP1, TFPI, TGFB1, TGM2, THBS1, THBS2, THY1, TJP1, TK2, TLR3, TMPRSS6, TMSB10, TNC, TOP1, TOP2A, TOP2B, TPCN1, TPK1, TPM3, TPMT, TPP1, TPP2, TPSAB1, TPT1, TRAP1, TRIM24, TRPV2, TSC1, TSPO, TTN, TTR, TUBA1A, TUBA1C, TUBA4A, TUBB2A, TUBB3, TUBB6, TUBB8, TXN, TXNIP, TXNRD1, TXNRD2, TXNRD3, TYK2, TYMP, U2AF1, UBA3, UBR1, UCHL1, UCHL3, UGDH, UGT1A1, UGT1A4, UGT1A6, UGT1A7, UGT1A9, ULK3, USP14, USP5, UTRN, VAMP2, VAV1, VCAM1, VCAN, VDAC1, VDAC2, VDAC3, VIM, VKORC1, VKORC1L1, VPS37A, VWF, WDR5, WNK1, WWOX, XDH, XIAP, XPNPEP1, XPNPEP2, XPNPEP3, XRCC1, XRCC5, YES1, YWHAE, YY1, ZAP70

Column: DataSheet_1.xlsx-Figure_3A-Gene
Caption: have identified a list of prominent targets in HCC-Gao/-Jiang cohorts and the HCC-Caruso study (**Supplementary Tables 1, 2**)  Click here for additional data file
Genes (75): ABL1, BRD2, BRD3, BRD4, CDK2, CDK4, CDK5, CDK6, CHKA, CSNK1A1, CSNK1D, CSNK2A2, DAPK3, DCK, DTYMK, EIF2AK2, EPHB4, ERBB3, FGFR4, FRK, GAK, GALK2, GSK3A, GSK3B, INSR, IRAK1, MAP2K6, MAP4K3, MAP4K4, MAPK1, MAPK3, MAPKAPK2, MAPKAPK3, MARK2, MET, MST1, MTOR, NEK7, NME1, NME2, PAK1, PAK2, PAK4, PDK1, PDPK1, PI4K2A, PIK3C2B, PIK3C3, PIK3CB, PKN2, PMVK, PRKAA2, PRKCA, PRKCD, PRKCE, PRKCI, PRKD2, PRKDC, PTK2, RIPK2, ROCK2, RPS6KA3, RPS6KB1, RPS6KB2, SRC, SRPK1, SRPK2, STK24, STK3, STK4, TAF1, TAOK3, TRIM24, ULK3, WNK1

Column: DataSheet_1.xlsx-Figure_3B-Gene
Caption: have identified a list of prominent targets in HCC-Gao/-Jiang cohorts and the HCC-Caruso study (**Supplementary Tables 1, 2**)  Click here for additional data file
Genes (336): ABCC1, ABCC4, ACACA, ACLY, ADAM10, ADAM17, ADSS2, AGT, AHR, AIP, AKR1C2, AKR1C3, AKT1S1, ALB, ALCAM, ALDH3A1, ALOX5AP, APC, APEX1, APH1A, APOB, APOE, APOH, APP, ARID1A, ARNT, ASNS, ATAD2, ATIC, ATP1B3, ATP2A2, ATP2C1, ATRX, B2M, BAX, BAZ2A, BCAT2, BIRC2, BLVRA, BPTF, BSG, C1QA, C1R, C1S, C5, CANX, CAPN2, CARM1, CASP3, CASP4, CASP7, CASP8, CBX4, CD40, CD59, CD74, CD9, CDC42, CEACAM1, CEBPA, CFB, CFI, CHD1, CHI3L1, CIC, CLCN7, CLU, COIL, COL15A1, COL18A1, CPD, CPM, CPN1, CPT1A, CRBN, CREBBP, CROT, CRP, CRTC2, CSPG4, CSRP2, CST3, CTSA, CTSC, CTSS, CUL4A, CYP51A1, DEGS1, DEPTOR, DHPS, DIABLO, DKC1, DNAJB1, DNMT1, DPP4, DSP, ECE2, EED, EEF2, EGLN1, EIF4G1, EML4, ENTPD1, ERCC4, F10, F12, F2, F5, FABP4, FABP5, FADD, FCGR2A, FDPS, FEN1, FGA, FGB, FGG, FKBP4, FN1, FUS, FZD8, G6PD, GART, GBA1, GC, GCLM, GFER, GGCX, GGH, GGPS1, GLA, GLS, GPD2, GRB2, GSR, GTF2B, H2AX, HDAC3, HDAC4, HDGF, HEXB, HLA-B, HLA-DQA1, HLA-DRB4, HMGB1, HMGCR, HMGCS1, HMOX2, HNF1A, HSF1, HSP90AB1, HSPA4, HSPA5, HSPA9, HSPB1, HSPD1, HTRA1, HTT, ICAM1, IDI1, IGFBP5, ILF3, IMPA1, IMPDH2, INPPL1, IPO11, IPO13, IPO4, IPO7, IPO8, IPO9, IRF3, IRS1, IRS2, ISG15, ITGA2, ITGAX, ITGB2, ITGB5, ITPR1, ITPR3, JMJD6, KAT8, KDM2A, KDM5C, KRT10, LAMA2, LAMA4, LAMB1, LIG1, M6PR, MAP2, MAP3K20, MAZ, METAP1, METAP2, MFGE8, MIF, MKI67, MLH1, MLST8, MMP14, MSH3, MT-CO1, MTHFR, MTRR, NAMPT, NCSTN, NDUFAF2, NDUFAF3, NDUFAF4, NF2, NFKB1, NFKB2, NPEPL1, NPM1, NR3C1, NT5C2, NT5E, NUCLEOLIN, OCLN, PAPOLA, PARP1, PARP2, PCNA, PCSK9, PDCD4, PDE6D, PDHA1, PDHB, PECAM1, PGP, PKM, PLG, PLTP, PML, POLB, POLD1, POSTN, PPA1, PPAT, PPIA, PPIB, PPID, PPME1, PRMT1, PRMT3, PROC, PROS1, PSMA6, PSMD10, PSME3, PSME4, PTMA, PTP4A1, PTPN1, PTPRF, RAC1, RAD50, RB1, RBP4, RECQL, RNASEH2A, RPTOR, RRM1, RRM2, RXRB, S100A10, SAA1, SDC2, SERPINA1, SERPINA3, SERPINA5, SERPIND1, SERPINF1, SERPINH1, SIRT1, SIRT2, SLC12A2, SLC12A4, SLC12A7, SLC15A1, SLC15A4, SLC1A5, SLC25A5, SLC25A6, SMAD2, SMAD3, SMAD4, SMPD4, SMYD2, SOAT1, SOD2, SOS1, SP3, SPARC, SPTLC2, SQLE, SRI, STAT1, STAT2, STMN1, TAP2, TBP, TEAD1, TEP1, TFPI, THBS1, THBS2, THY1, TJP1, TMSB10, TNC, TOP2A, TOP2B, TPCN1, TPT1, TUBA1C, TUBB6, TUBB8, TXN, TXNRD1, UBA3, UCHL1, UGDH, USP14, USP5, UTRN, VCAN, VDAC1, VDAC2, VDAC3, VPS37A, VWF, WDR5, XPNPEP2

Column: DataSheet_1.xlsx-Figure_4A-Gene
Caption: have identified a list of prominent targets in HCC-Gao/-Jiang cohorts and the HCC-Caruso study (**Supplementary Tables 1, 2**)  Click here for additional data file
Genes (127): ABL1, ADAM10, ADAM17, AKT1, AKT1S1, AKT2, APC, APH1A, ARAF, ARHGAP35, ATM, BRAF, CBL, CDK2, CDK4, CDK6, CDKN1B, CDKN2C, CHD4, CHD8, CREBBP, CSNK1D, CTBP1, CTNNB1, CUL1, CUL3, DAB2IP, DEPDC5, DEPTOR, DTX3L, DVL2, EGFL7, EGFR, EIF4EBP1, EP300, ERBB2, ERBB3, FAT1, FGFR4, FHL1, FNTA, FNTB, FZD8, GRB2, GSK3B, HDAC1, HDAC2, HMCN1, INSR, IRS1, IRS2, ITCH, KEAP1, KRAS, LIMD1, LLGL1, LLGL2, LZTR1, MAP2K1, MAP2K2, MAPK1, MAPK3, MAPKAP1, MET, MFAP5, MLST8, MLX, MLXIPL, MTOR, NCOR1, NCOR2, NCSTN, NF1, NF2, NOTCH2, NRAS, NUMB, PDGFRB, PDK1, PEA15, PEBP1, PIK3CA, PIK3CB, PIK3R1, PIN1, PLXNB1, PPP1CA, PPP2R1A, PTEN, PTPN11, RAC1, RAF1, RAPGEF1, RAPGEF2, RASA1, RASA2, RASA3, RASAL2, RASAL3, RB1, RHEB, RICTOR, RPS6, RPS6KA3, RPS6KB1, RPTOR, SCRIB, SHC1, SHOC2, SKP1, SMAD2, SMAD3, SMAD4, SNW1, SOS1, SPEN, STK3, STK4, TAOK1, TAOK2, TAOK3, TEAD1, THBS2, TLE1, TSC1, TSC2, YAP1

Column: DataSheet_1.xlsx-Figure_4C-Gene
Caption: have identified a list of prominent targets in HCC-Gao/-Jiang cohorts and the HCC-Caruso study (**Supplementary Tables 1, 2**)  Click here for additional data file
Genes (126): ABL1, ADAM10, ADAM17, AKT1, AKT1S1, AKT2, APC, APH1A, ARAF, ARHGAP35, ATM, BRAF, CBL, CDK2, CDK4, CDK6, CDKN1B, CDKN2C, CHD4, CHD8, CREBBP, CSNK1D, CTBP1, CTNNB1, CUL1, CUL3, DAB2IP, DEPDC5, DEPTOR, DTX3L, DVL2, EGFL7, EGFR, EIF4EBP1, EP300, ERBB2, ERBB3, FAT1, FGFR4, FHL1, FNTA, FNTB, FZD8, GRB2, GSK3B, HDAC1, HDAC2, HMCN1, INSR, IRS1, IRS2, ITCH, KEAP1, KRAS, LIMD1, LLGL1, LLGL2, LZTR1, MAP2K1, MAP2K2, MAPK1, MAPK3, MAPKAP1, MET, MFAP5, MLST8, MLX, MLXIPL, MTOR, NCOR1, NCOR2, NCSTN, NF1, NF2, NOTCH2, NRAS, PDGFRB, PDK1, PEA15, PEBP1, PIK3CA, PIK3CB, PIK3R1, PIN1, PLXNB1, PPP1CA, PPP2R1A, PTEN, PTPN11, RAC1, RAF1, RAPGEF1, RAPGEF2, RASA1, RASA2, RASA3, RASAL2, RASAL3, RB1, RHEB, RICTOR, RPS6, RPS6KA3, RPS6KB1, RPTOR, SCRIB, SHC1, SHOC2, SKP1, SMAD2, SMAD3, SMAD4, SNW1, SOS1, SPEN, STK3, STK4, TAOK1, TAOK2, TAOK3, TEAD1, THBS2, TLE1, TSC1, TSC2, YAP1

Column: DataSheet_1.xlsx-Figure_5A-Target
Caption: have identified a list of prominent targets in HCC-Gao/-Jiang cohorts and the HCC-Caruso study (**Supplementary Tables 1, 2**)  Click here for additional data file
Genes (5): FGFR4, HSP90AA1, HSP90AB1, MTOR, SRC

Column: DataSheet_1.xlsx-Table_S1-Gene; DataSheet_1.xlsx-Table_S2-Gene; DataSheet_1.xlsx-Table_S3-Gene
Caption: have identified a list of prominent targets in HCC-Gao/-Jiang cohorts and the HCC-Caruso study (**Supplementary Tables 1, 2**)  Click here for additional data file
Genes (8): CDK6, ERBB2, ERBB3, FGFR4, HMCN1, HSP90AB1, MFAP5, PDGFRB
